Paper: PMC8373949
Gene lists read by software from the paper's tables and supplementary files (Rummagene). Names were converted to human gene symbols, whatever the organism studied; row order is not kept.

Column: 41598_2021_95006_MOESM5_ESM.xlsx-Primer_and_probes_dPCR-Unnamed_2
Caption: reaction. Sequences of primers and probes and appropriate ratios are listed in Supplementary Table **S4**  Supplementary Table S4
Genes (7): GAPDH, GUSB, MT-CO2, MT-CO3, MT-CYB, MT-ND4, RAB7A

Column: 41598_2021_95006_MOESM1_ESM.xlsx-FFPE-Unnamed_14
Caption: HRAS, IDH1, IDH2, KIT, KRAS, MAP2K1, MAP2K2, MET, NRAS, NTRK1, NTRK3, PIK3CA, PDGFRA, RET, RO**S1**  Supplementary Table S1
Genes (6): BRAF, ERBB2, KRAS, NRAS, PIK3CA, TP53

Column: 41598_2021_95006_MOESM1_ESM.xlsx-ctDNA-Gene
Caption: HRAS, IDH1, IDH2, KIT, KRAS, MAP2K1, MAP2K2, MET, NRAS, NTRK1, NTRK3, PIK3CA, PDGFRA, RET, RO**S1**  Supplementary Table S1
Genes (5): BRAF, ERBB2, KIT, PIK3CA, TP53

Column: 41598_2021_95006_MOESM4_ESM.xlsx-ctDNA-gene_synonym_NC_012920_mtDNA-Locus
Caption: than NGS analysis of nuclear cfDNA. Moreover, cf-mtDNA revealed 31 additional variants (Supplementary Table **S3**)  Supplementary Table S3
Genes (8): MT-ATP6, MT-CO1, MT-CO2, MT-CO3, MT-ND1, MT-ND4, MT-ND5, MT-ND6
